Paper: PMC2330028
Source: Rummagene, which extracts columns of genes from supplementary tables. Genes are given as human symbols even where the study used another organism, and not in the table's order.

Column: 1471-2350-9-25.nxml--Region
Caption: derived from the average pairwise sequence difference. The NAT8 gene (1569 bp; π/bp = 0.000**3**)  Diversity parameters for resequenced NAT8 gene and promoter regions of 29 genes associated with blood pressure determinationA. NAT8 regionGene (1569 bp)mRNA (953 bp)Promoter (600 bp)aB. Promoter regions (600 bp)a of 29 blood pressure associated genesbAGTR1CYP17A1CLCNKACYP11B2NPR2BSNDSAHSGKSLC12A3SCNN1AIL1ASLC14A2
Genes (12): IL1A SCNN1A AGTR1 NPR2 BSND SLC14A2 SLC12A3 CLCNKA ACSM3 CYP11B2 CYP17A1 SGK1
